Paper: PMC11967718
Gene lists read by software from the paper's tables and supplementary files (Rummagene). Names were converted to human gene symbols, whatever the organism studied; row order is not kept.

Column: can-24-2360_supplementary_tables_suppst.xlsx-Supplementary_Table_S4-Top_15_differentially_amplified_genes_sorted_by_average_copy_number_in_BLU-222_responders_Mean_X
Genes (11): C19orf12 C20orf173 CCNE1 CEP250 IFNL2 PLEKHF1 POP4 UQCRFS1 URI1 VSTM2B ZNF536
